Source: Rummagene, which extracts columns of genes from supplementary tables. Genes are given as human symbols even where the study used another organism, and not in the table's order.

Genes (33): ARG1 CCR8 CD14 CD163 CD19 CD1C CD33 CD68 CD79A CD79B CD80 CD86 CD8A CD8B FAP FCGR3B FOXP3 FUT4 HAVCR2 HLA-G IL12B IL2 IL4 IL5 IL7R LAG3 MRC1 MS4A1 MSR1 NOS2 ROS1 SLC44A4 THBD
Column: fimmu-12-677169.nxml--Gene_Marker
Caption: performed. These biomarkers are widely used for the purpose of immune cell characterization ( **Table 2**)  Correlations between ERO1L and gene markers of infiltrating immune cellsp-valueCD19CD20CD79ACD79BMS4A1CD8ACD8BIL-2IL-4IL-5FOXP3CCR8CD25IL7RPD-1CTL4TIM3LAG3CD1CCD141CD68CD11bNOS2ROSIL-12BHLA-DRARG1MRC1CD163CD204HLA-GCD80CD86CD14CD16aCD16bCD33CD15FSP1FAPPDGFRαPDGFRβαSMA

Paper: PMC8329662
